Gene lists read by software from the paper's tables and supplementary files (Rummagene). Names were converted to human gene symbols, whatever the organism studied; row order is not kept.

Genes (11): CCR1, CCR10, CCR2, CCR3, CCR5, CD69, CD86, CXCR1, CXCR2, CXCR3, CXCR4
Column: 41467_2023_37128_MOESM3_ESM.xlsx-Supplementary_Figure_6b-Unnamed_1

Paper: PMC10016167
